Paper: PMC8725338
Source: Rummagene, which extracts columns of genes from supplementary tables. Genes are given as human symbols even where the study used another organism, and not in the table's order.

Column: 12943_2021_1466_MOESM1_ESM.docx-2-Gene
Caption: efficiency of PSTK knockout by integrating two PSTK-specific sgRNA sequences into one vector (Fig. S**1**)  Additional file 1
Genes (9): MTHFR TUBB DHFR FTH1 ALPL FTL ALPI GPX4 HMOX1
